Gene lists read by software from the paper's tables and supplementary files (Rummagene). Names were converted to human gene symbols, whatever the organism studied; row order is not kept.

Genes (9): C9 C12orf57 SUPT20H C3 C5 C4A C7 C2 C6
Column: 41598_2024_Article_57062.nxml-Table_2-No

Paper: PMC10948784
